Paper: PMC11494342
Gene lists read by software from the paper's tables and supplementary files (Rummagene). Names were converted to human gene symbols, whatever the organism studied; row order is not kept.

Column: pnas.2412489121.sapp.pdf-1-Gene
Genes (13): SLC2A1 SLC2A10 SLC2A11 SLC2A12 SLC2A13 SLC2A2 SLC2A3 SLC2A4 SLC2A5 SLC2A6 SLC2A7 SLC2A8 SLC2A9

Column: pnas.2412489121.sapp.pdf-1-Unnamed_0
Genes (13): ALDOA BPGM ENO1 ENO2 GAPDH GPI HK1 HK2 HKDC1 PFKL PFKM PGAM1 SLC2A14

Column: pnas.2412489121.sapp.pdf-1-Unnamed_1
Genes (12): BIK CASP6 DDIT4 GMPPB HAX1 PGAM2 PGAM4 PGK1 PKLR PKM TPI1 ZNF292

Column: pnas.2412489121.sapp.pdf-1-Unnamed_2
Genes (12): CHST12 CSF2 GNLY GZMA GZMB GZMH GZMK IL10 PRF1 SOD1 TNF TXN
